Paper: PMC5989375
Gene lists read by software from the paper's tables and supplementary files (Rummagene). Names were converted to human gene symbols, whatever the organism studied; row order is not kept.

Column: 12920_2018_369_MOESM1_ESM.docx-0-Gene
Caption: RT-qPCR was performed on **1**  Table S1. Primers used in RTqPCR validation. (DOCX 14 kb)
Genes (9): S100A9, MMP9, S100A8, S100A12, MMP8, CIITA, NKTR, PLK1, IRF7

Column: 12920_2018_369_MOESM3_ESM.docx-0-Up-regulated_genes
Caption: global transcriptome changes in individual patients after receiving treatment (Fig. 1b). A total of 2**3**  Table S3. The top 50 upregulated and downregulated DEGs in the T2 versus T0 dataset. (DOCX 16 kb)
Genes (48): SEC24C, ATR, DHX15, CD79B, NIBAN3, SMIM7, SLC4A7, DCAF8, PITPNM2, ERCC2, USP28, B3GALNT2, C2CD3, RBIS, HSP90AB1, YIF1A, RPSA, RPL14, EPHB1, PBX4, HADH, ATP1B1, RFLNB, EOMES, NAMPT, TGFBR1, PPP6R3, SPINT2, TSPOAP1, ZSCAN9, HSD17B11, CIRBP, ARL6IP1, SLC4A4, C9orf85, PPP3CB, PRUNE1, METTL22, RPL3, MKLN1, FCRL1, KRI1, CRPPA, MCEE, GOLGB1, RPS6KA4, RPL7A, CD22

Column: 12920_2018_369_MOESM3_ESM.docx-0-Down-regulated_genes
Genes (48): CIMAP1B, RNF10, SOCS3, SLC11A1, PSMB5, ZNF83, CDC20, GSPT1, BORCS8, NFXL1, ZNF148, SPTB, LPAR2, PHACTR2, SLC4A10, ASPM, CR1, DYSF, TPM4, NFAT5, PRKCD, MLKL, CCDC90B, DNAJB4, EGR1, PTEN, SLC2A3, PLBD1, CSAD, GAS6, PLSCR1, RREB1, DENND1B, OTUD1, KCNN3, DDX60L, TOP2A, FAXDC2, VMP1, MAP7D1, HBB, PSAP, IRF7, ZNF185, S100A9, E2F2, TEPSIN, ZNF557

Column: 12920_2018_369_MOESM2_ESM.docx-0-Up-regulated_genes
Caption: comparing the post-treatment with the pre-treatment transcriptomes of each patient (T1 versus T0 and T**2**)  Table S2. The top 50 upregulated and downregulated DEGs in the T1 versus T0 dataset. (DOCX 17 kb)
Genes (48): TRAPPC11, PLD4, TBKBP1, HERC1, WDR44, AGTPBP1, DBNDD2, INTS2, ZNF420, NOC3L, HNRNPL, NIBAN3, EEIG1, GIGYF2, KLHL7, TCTN3, EGF, RCOR3, FAM107B, THOC7, LTBP3, ALG8, RPS27, ENGASE, FAM193B, TSPOAP1, NIPSNAP1, FCRL1, RARG, ACSF3, PIH1D1, SCFD2, PIK3R5, CD22, PTPA, ADCY7, GPR132, PRDM2, STRBP, WWP2, RNF126, MEMO1, MS4A1, RTCB, RNF170, CIITA, ACACA, DDX49

Column: 12920_2018_369_MOESM2_ESM.docx-0-Down-regulated_genes
Genes (48): IL1R2, ASPM, SDCCAG8, CD55, STAB1, ACTB, GIGYF2, HJURP, KCNN4, DOCK8, PKN2, OAZ1, PDLIM7, SYNE1, GNAS, DCLRE1C, KCNN3, CHD1L, TMEM184B, ZFP64, BCL6, FCGRT, DYSF, CDC20, FCGR1A, GK, CES1, LRRFIP1, PRKAG2, WDFY3, NIT1, SNX32, ST3GAL3, ATG3, GOLGA4, IGFBP2, TMEM128, MAPK14, DHX38, FGD4, KIAA0040, CREB5, CDCA3, F5, APOBEC3A, ST3GAL4, FLVCR2, PALB2
